Gene lists read by software from the paper's tables and supplementary files (Rummagene). Names were converted to human gene symbols, whatever the organism studied; row order is not kept.

Genes (35): MSC, CTSK, LYVE1, MEIS3, DOK5, CPXM1, HAMP, MAFB, CCL21, COL20A1, COL6A2, ANGPTL2, OSCAR, CXCL5, SPARC, SPAG6, MXRA8, BIRC7, GPR26, MFAP2, SERPINF1, MAGEE2, COL15A1, COL1A1, CD248, WNT2, COL5A3, SLC11A1, TWIST2, VSIG4, CCDC8, TWIST1, MFAP5, PCDH19, LZTS1
Column: genes-15-00028.nxml-Table_1-Gene_Symbol

Paper: PMC10815053
